Paper: PMC7443551
Gene lists read by software from the paper's tables and supplementary files (Rummagene). Names were converted to human gene symbols, whatever the organism studied; row order is not kept.

Column: TBSD_A_1790037_SM0818.docx-10-Target
Genes (20): BCL2L1 MDM2 FYN HRAS ESR1 MAPK1 MCL1 EP300 AGTR1 EGFR STAT3 CASP3 AKT1 LPAR1 JAK2 HSP90AA1 MMP2 MAPK14 SRC MAPK8
